Source: Rummagene, which extracts columns of genes from supplementary tables. Genes are given as human symbols even where the study used another organism, and not in the table's order.

Genes (13): HDAC10, HDAC2, HDAC3, HDAC5, HDAC7, HDAC8, HDAC9, SIRT2, SIRT3, SIRT4, SIRT5, SIRT6, SIRT7
Column: v1.xml-Table_1-HDAC_Class

Paper: PMC6588509
